Source: Rummagene, which extracts columns of genes from supplementary tables. Genes are given as human symbols even where the study used another organism, and not in the table's order.

Genes (6): CD68, DCX, GFAP, PECAM1, SOX2, VEGFA
Column: nihpp-2023.04.24.537801v1.nxml--Unnamed_0
Caption: GFAPSOX2BrdUcFosCD68Iba1CD31DCXGFPVEGF

Paper: PMC10168272
